Gene lists read by software from the paper's tables and supplementary files (Rummagene). Names were converted to human gene symbols, whatever the organism studied; row order is not kept.

Genes (9): COL5A1, CTSK, LRRC15, ZNF469, SPARC, COL3A1, ADAM12, COL1A1, POSTN
Column: bsr-41-bsr20202439.nxml--Genes_symbol
Caption: tumor purity of clinical samples can impact the immune infiltration analysis. As shown in **Table 2**  Correlation analysis between COL1A2 with its similar genes and related genes and markers of immune cells in TIMERCD8ACD8BCD3DCD3ECD2CD19CD79ACD86CD115CCL2CD68−IL10INOSIRF5COX2CD163VSIG4MS4A4ACD66bCD11bCCR7KIR2DL1KIR2DL3KIR2DL4KIR3DL1KIR3DL2KIR3DL3KIR2DS4HLA-DPB1HLA-DQB1HLA-DRAHLA-DPA1BDCA-1BDCA-4CD11cT-betSTAT4STAT1IFN-γTNF-αGATA3STAT6STAT5AIL13BCL6IL21STAT3IL17AFOXP3CCR8STAT5BTGFβPD-1CTLA4LAG3TIM-3GZMB

Genes (46): HLA-DPB1, HLA-DQB1, KIR2DS4, STAT4, KIR3DL3, CD2, BCL6, KIR2DL4, TBX21, IRF5, CCR8, CD3D, HLA-DRA, STAT3, VSIG4, CD3E, CTLA4, FOXP3, GZMB, CSF1R, GATA3, KIR2DL3, KIR3DL1, CD19, CD86, CD79A, KIR3DL2, CEACAM8, LAG3, IL21, IL10, CD163, IL13, KIR2DL1, STAT5B, MS4A4A, CCR7, STAT5A, CD8A, IL17A, CD8B, HLA-DPA1, STAT1, STAT6, MT-CO2, CCL2
Column: bsr-41-bsr20202439.nxml--Gene_markers

Paper: PMC7890403
